Paper: PMC8252845 (part 47 of 57)
Gene lists read by software from the paper's tables and supplementary files (Rummagene). Names were converted to human gene symbols, whatever the organism studied; row order is not kept.

Column: mmc5.xlsx-TotalGO-Unnamed_575
Caption: Multimedia component 5
Genes (102): HOXA9, TAX1BP1, KLK6, SOCS3, RCAN1, FGFR1, TGFBR2, GNAI3, PTPN14, STK11, CCN2, CD40, PIM1, CEMIP, ETV1, BMAL1, CYP11B2, DAPK3, CISH, TNK2, CCNG1, APOA5, UBE2I, HNRNPK, MYC, ACSL4, TCL1A, AKT2, P4HB, HOXA1, TNF, IDH1, SMAD4, BCL6, CPEB2, ACTR2, JAK2, PRKCD, TDG, FXN, SRCIN1, GPM6B, IRF4, BCL10, NR3C2, GIT1, CPEB1, FGFRL1, AMOT, SMAD1, SETD2, PSIP1, TAP1, LDHB, HOMEZ, PRKDC, PICALM, CREG1, VIM, HMGB1, RAB11FIP2, FYRD1, PDGFC, TGFBR1, CYP7B1, ELF4, H2AX, ONECUT2, BMP1, TSPYL2, SEMA4D, ALK, SREBF1, E2F5, CIAPIN1, HSPA8, TGFB2, RAC1, TNFAIP3, FOXG1, MAPK7, ECM1, GPC3, MACC1, ILF3, INPP5F, PODXL, ESR1, MYO10, RDX, NR0B1, PCNA, IFNB1, ARID2, FEN1, BACH1, SHC1, FOXO3, EPHA2, MYLK, RHOA, MAPK9

Column: mmc5.xlsx-TotalGO-Unnamed_576
Caption: Multimedia component 5
Genes (102): FLOT1, FOXP1, PPP2R2A, BAP1, VEGFC, INSIG1, CENPF, ESR1, NEDD4L, VGLL4, SOX5, SERPINH1, ALCAM, BMAL1, CKAP5, CPEB2, FKBP1B, KDM3A, PDLIM7, GPNMB, DEDD, RXRA, FGFR3, NR1H4, MAP3K5, ATG4B, ANXA1, FAF1, MECP2, GATA3, SREBF1, ACSL1, LDOC1, SPRED2, TP73, CXCR4, RBFOX2, CAV1, NRP2, FBXO31, E2F1, INPP5D, SUFU, CREB5, PADI2, ELF5, OTUB1, DDR1, SPHK1, CSNK1A1, BMPR1B, PROP1, MACC1, PIAS3, NKX3-1, CASP8, IGF2, FOXN3, TIA1, NCOA1, CAPN6, PIK3CD, SRC, TGIF1, MMP9, NF1, TBXA2R, CEMIP, GIT1, PRKCZ, MAP4K4, PPP1CC, PCNA, NCOA3, E2F6, CCN1, TNK2, FAM91A1, GSTP1, FGFR2, GNA13, BRD7, LOXL2, CRKL, RET, PCBP1, PDGFB, PAX3, ANAPC16, UPF2, MRE11, IRF2, PSAP, SPRY1, PROX1, NLK, BAMBI, PRKACB, CARD10, ATG5, SOX6, SMURF1

Column: mmc5.xlsx-TotalGO-Unnamed_577
Caption: Multimedia component 5
Genes (104): ADCY6, ETV1, CASP3, PRKCD, GPC5, IRAK1, PLXNB1, VLDLR, CROT, SMARCA4, PKIA, MTPN, HIF3A, DIRAS3, COPS5, PEA15, CDKN1A, PGR, FANCA, CASP8AP2, MAPK7, WEE1, CDK8, AURKB, SNAI3, BCL10, SPP1, SETD2, NEDD4L, HSPA1B, KDM5B, NCOR2, TNF, SKI, NR4A3, SDHD, SPRED2, SHC1, POLD1, DIO1, MEF2A, ITCH, NPAS3, ARF4, TRAPPC2, NR1I2, ELAVL1, RAB27A, CDK3, ARIH2, CTHRC1, GPC3, DHFR, CXCL10, MAPK9, TNFSF11, PIK3CG, ATR, EDN1, PTPN14, TLR7, VIM, RGS5, MYD88, OTUB1, CRIP2, HNRNPA1, NPEPL1, HMGA1, RAB14, EPHA2, CDX2, MET, CREB1, PLAUR, PSAP, KLF6, PIK3R1, PMEPA1, PRDM1, IGF2BP2, DICER1, XRCC5, MUC1, FAS, DMTF1, ABL1, TNFSF13, TAF9B, UBQLN1, COL4A2, CRTC1, INPP5D, HPSE, DNM1L, BMP2, FOXC1, ZBTB11, LGR4, NLK, FBN2, TSPAN1, MAP3K12, ANP32A

Column: mmc5.xlsx-TotalGO-Unnamed_578
Caption: Multimedia component 5
Genes (105): MYD88, SLC26A3, NSD3, MXI1, LZTS1, ELF5, CEMIP, NFIB, DNAJA4, PSIP1, SRR, EIF4A2, NR5A2, NEDD9, ZNF493, NCOR2, NPAS3, SREBF1, GADD45A, ERCC2, HNF4G, FGB, ESRRA, ATG7, RAD23B, CDK1, KDM2B, SPP1, YAP1, TP73, GATA3, ARHGEF2, MYB, EIF4G1, MAGEA2, RAC1, MAP4K4, RAN, CNR1, PRPS1, MAP3K9, HDAC2, REST, ERBIN, CDKN2A, BRAP, SMARCA4, KIF26B, SATB1, RAD51, TGIF2, PRKCZ, HADHB, PRKCD, VIM, HRAS, RNF123, NTF3, TCF12, ARIH2, PTBP3, TAX1BP1, TRAF6, CASP8, DVL1, LIMK1, SMAD1, KMT5A, ZFP42, LCORL, RCAN1, TET3, SOCS2, RHOA, HDGF, PPP1R10, MAP2K3, CDC7, GRB10, RND3, PRKACB, SNCG, PBX1, UBE2C, BCL6, ESR2, TFAM, TOPORS, ELF4, ARNT, ESR1, BRMS1, SYK, DNMT1, PAX6, PCGF2, BMP1, PRDX6, HMGA2, TWF1, BTRC, POMC, PBRM1, PROX1, CUL5

Column: mmc5.xlsx-TotalGO-Unnamed_579
Caption: Multimedia component 5
Genes (104): SOCS4, FGFR1, BRMS1, STOML2, CCL7, DDR1, IL6, BMPR1A, CARHSP1, BMAL1, ETV1, HIF1A, POLD1, ILF3, TCF7, CPEB3, MYC, PBX1, ZFPM2, CDKN1A, PTPN2, DTL, COL4A1, SYCP1, EFNA3, SOX5, EIF4G1, NR3C2, ZNF513, HMGB1, PDGFA, UBE2C, PBRM1, CCR6, ACSL1, BRD7, CDK1, FRAT1, ATR, CALCR, RAC1, NKX3-1, ANG, TCL1A, SKI, GNA13, JAK2, POMC, CDC14A, SYK, PROP1, DHFR, HMGA1, E2F6, TRIM71, KLK6, FLI1, SPRED2, DYRK2, PAK2, NR0B1, DNMT3B, FCGR2B, EDN1, LASP1, TACC3, RAD52, ANXA2, ARHGAP5, APAF1, FBXO8, ABL2, RBBP8, NCOA1, FZD3, NDRG2, ETS1, DR1, AKT1, DKK3, DKK1, TRIM32, TGFBI, ERN1, PAM, MBNL3, CREB1, CASP3, TOB2, CTNNBIP1, AGTR1, SMARCD1, SOD2, TNFAIP3, YBX1, NPNT, GIT1, ALCAM, POSTN, TAB2, LRRFIP1, ICOSLG, IRF4, PIM3

Column: mmc5.xlsx-TotalGO-Unnamed_580
Caption: Multimedia component 5
Genes (100): ABL2, SPP1, FOXC1, SMAD5, SOCS4, TRAF6, AKT1, ARNT, TRAF3, SATB2, ESR2, SPRY1, CDK8, MEPE, POLD1, GRM4, LATS2, HOXB3, ESR1, BCAR1, ALK, CHEK1, FOXO3, PRKCD, BACE1, TNF, MDM4, XIAP, TP53INP1, FUT8, SMARCD1, VLDLR, SLC11A2, UPF2, ESRRA, DOCK4, PPP2R1B, ILK, HSF2, CD40, NFYC, PRKCE, SPRED2, MECP2, BRCA2, HIPK1, PTGS2, ROCK1, DRD1, ERBB4, ZFPM2, SMAD1, ZNRD2, PRKAR1A, PRKCZ, FOXO1, ARIH2, WWC1, MAP3K12, FXN, PRKAA1, NET1, CARHSP1, STOML2, PCNA, RAD50, GADD45A, NF1, ANXA1, IMPA1, NR1H4, ITCH, SHC1, VAMP2, ELF4, NCOA1, FZD6, SDC4, CDX2, PAX3, RELA, IFI27, CHUK, TRIM24, E2F1, TLR4, WT1, FBN1, TRAK1, ATF4, LGALS9, G3BP2, IL6, IRS2, MYLIP, POR, CAMK2D, YOD1, DMD, ARF4

Column: mmc5.xlsx-TotalGO-Unnamed_581
Caption: Multimedia component 5
Genes (100): APAF1, KDM5B, GNAI3, ERCC2, MMP9, CPEB3, FOS, DET1, PSAP, FMR1, ITGB3, NFIB, LZTS1, ACVR1B, HDAC9, SH3GL2, SMARCA4, MAGI2, LGALS9, PER1, JUN, MYD88, HNF4A, TFRC, THRB, PPARA, TFAP2A, GCFC2, EPHA2, WWC1, TNFSF13B, NCOA1, CCL7, ZNF28, RNF2, PROP1, HUWE1, BCL6, TWF1, DVL1, SPIN1, FOXM1, RELA, CCN1, FGB, ESR1, RUNX3, STK4, ACSL4, GPC5, ZNF254, MAPK8, QKI, IGFBP3, BAP1, PHF14, XRCC5, ARHGAP12, PRKG1, LCOR, ROS1, CASR, ADCY6, BBC3, KLF12, UBE2C, TF, CCR6, H2AX, ARIH2, STOML2, E2F5, ATF3, SIAH1, LGR4, FGG, RAB11FIP1, TFEB, IGF2BP2, FURIN, TCF12, PIK3R1, CDK1, SLC33A1, NTRK3, ING4, FCGR2B, PTTG1, PLAG1, MCM3, RORC, PBX1, REPIN1, JAK3, SRGAP1, ERN1, SIVA1, SLC16A1, SLC11A2, RAD51

Column: mmc5.xlsx-TotalGO-Unnamed_582
Caption: Multimedia component 5
Genes (100): CASP8, SNX6, CDH5, E2F5, REST, FGFR2, FYRD1, TACSTD2, IRF4, IL6, FZD6, MAP3K14, ANO1, FOXO4, ESR1, CDC42, CDK8, SRCIN1, TDG, PKN2, TAB2, MAP3K9, RASSF1, SELE, PMEPA1, BRMS1, RAB13, UBE2C, DNM1L, PCNA, CRKL, SPRY2, ID1, BRCA2, NFIA, MAPK8, INPP5D, ERN1, CLU, WWP1, CARM1, SATB1, TREM2, DCUN1D2, LDLR, ITPR1, PAM, PPARA, GATA3, ZNF493, ABL1, DAPK3, IDH1, CD8A, IGF2, BNIP3L, FHIT, EYA1, BMAL1, SP1, LGALS9, ATG4D, PSAP, GNAI2, TNFSF13B, CHD4, PHLPP2, TRIM71, CXCL12, ETS2, BID, HIF3A, JAK2, MYO10, LCORL, CYBB, STOML2, IRF9, FOXO3, ELN, MAOA, SPRY1, AKT2, SEL1L, UBR5, MAF, BCL6, LIN28B, BMPR1B, STAT1, ACVR1B, RNASEL, ILK, GPC3, SERPINH1, CDK1, THSD7A, FGFR3, SUFU, HDAC2

Column: mmc5.xlsx-TotalGO-Unnamed_583
Caption: Multimedia component 5
Genes (101): CPEB2, NABP1, RUNX2, CTNNB1, LDOC1, RASSF1, SOCS1, DAPK1, BMP7, TNK2, TYMS, TSEN15, AKT1, CYLD, SMN1, NLK, JAK2, YES1, IFNB1, STOML2, CDK3, BMPR1B, IL6, CXCL12, RAB11FIP2, SLC26A3, STK40, NR4A3, HRAS, VAV3, TRIM71, FOXP1, SOX5, PTGS2, TOPORS, RBFOX2, RAB12, CTNNBIP1, MASTL, CSNK1A1, CCR6, RAD52, TGFBR2, TRPS1, FZD3, YWHAG, RAB23, MEF2C, ACTR2, DHFR, PRKCE, SIAH1, MEN1, EDN1, FGFR2, CARD11, IGF2, JAK1, PAX3, IKBKB, ZNRF3, PIAS3, SMARCD1, NDRG2, COPS8, ETS1, HIVEP2, CCL20, CXCR4, MPL, PTPN2, TRIM32, BNIP3, CYP11B2, ADCY6, IL17A, PPM1A, GDF5, MAPK8, NAA10, RAD50, IFI27, FLOT1, ZEB1, BMAL1, PBX1, ING4, ALK, ZEB2, NLN, FOXO3, PIK3R1, XIAP, HMGA1, GATA3, CEMIP, HNRNPD, MYB, TF, CCNE2, TRAF7

Column: mmc5.xlsx-TotalGO-Unnamed_584
Caption: Multimedia component 5
Genes (100): BMP2, EDN1, ADAMTS9, ANP32A, TNK2, NABP1, RNF2, FAM135A, ALK, SFPQ, PDGFC, ZNF217, IGF2BP2, UCP2, HMGA2, JUN, HDAC9, MYBL1, MEF2A, TP73, AKT1, SIRT7, NFYC, L1CAM, MCC, ARNT, MTPN, RHOA, RET, POMC, RASSF1, SGPL1, S100A8, TFEB, NLK, CAMK2G, NAIP, SIAH1, FGFR1, TRAF6, XRCC5, SPP1, FLOT1, SATB2, PRP4K, UBQLN1, BMP7, FGA, CCNF, ITGA6, TRAF3, DAB2, CROT, TRIM32, RASSF2, MTOR, TRAPPC2, ERCC2, TP53INP1, HOXA1, GLI3, TF, PRKCD, PRKAR1A, EIF4G1, CCNG2, NTRK3, VIM, NR4A2, OTUD7B, ANXA2, BCL10, CDX2, COL10A1, PCGF2, ALOX5, PHF14, KMT5A, FURIN, SNAI2, TNF, YBX1, LDLR, PTPN11, OTUB1, KRCC1, FASLG, PAX6, TGM2, FOS, MRE11, FXN, REST, HRAS, PIK3CG, ANK2, MUC1, PSIP1, TRPS1, PDE4B

Column: mmc5.xlsx-TotalGO-Unnamed_585
Caption: Multimedia component 5
Genes (101): ZNF28, ATF3, INSIG1, CD24, CSF1, SLC33A1, CROT, LRRFIP1, PTPN9, HDAC2, PTBP3, TRIM32, TACSTD2, CD151, TCF7, IRF5, CDKN2A, S100A9, TBXA2R, SFPQ, GPNMB, SMURF1, UBQLN1, YWHAZ, RNF43, CDK1, MYLIP, SDC4, NEDD9, SLC2A1, MAP3K12, FOXC1, TLE4, HOXD8, IKBKB, SATB1, SIRT6, TBCA, FOXO3, DAPK1, UGT2B15, ITPR1, BTRC, BCL7A, CDC7, MAGEA2, PAX6, FOXO1, PSMG1, RCAN1, XRCC2, SKI, LCORL, ATG7, PTPN1, FBN2, PTP4A1, SLIT3, PRKDC, CREB1, ZNF248, PHLPP2, TIA1, IMPA1, CXCR4, FOXN3, CDKN1A, PIK3CD, SERPINB9, GLI3, IRF9, FCGR2B, NRF1, FAS, ILF3, ITGB3, RNASEL, EGLN1, TCF21, PTPN2, TRAF3, SLC11A2, HNF4A, ZBTB11, KMT5A, STAT1, PRKAA1, RDX, PRMT5, ENG, DVL1, GRB2, TGFBR2, GNA13, LOXL2, DICER1, BMP7, SAPCD2, HIF1A, GDNF, DAXX

Column: mmc5.xlsx-TotalGO-Unnamed_586
Caption: Multimedia component 5
Genes (98): BRCA1, TBK1, PICALM, RELA, ACTG1, IRF5, PODXL, BAP1, PSAP, AGO4, RUNX2, HOXA9, WEE1, P4HB, ACTB, SMAD1, STMN1, POSTN, PTK2, ZNF254, MALT1, PRKACB, ACTR2, PTK2B, E2F5, PTP4A3, ITGB1, YWHAG, UBE2N, CHEK1, ZNF248, RAN, ZNF652, CDKN1A, TWF1, CTNNB1, FGFR2, VLDLR, GLI3, ZEB1, UCP2, YWHAZ, VGLL4, EIF4G1, CDK19, TDG, PSIP1, PTHLH, SOCS4, MAP3K5, FZD6, RASAL2, SPHK1, KDM3A, DNMT1, ANXA1, NFIB, PLAU, ITGA6, SATB2, UBE2I, ESRRA, TTC13, NFKBIB, HMGA1, IKBKE, FANCA, BMPR2, REG4, EIF4A2, MECP2, AKT2, ILF3, PDGFA, LDLR, FOXP1, ANK2, TFAP2A, TNKS2, RTN4, ATF6, HOXB3, CHUK, E2F6, TAB3, ETS1, GDNF, MTHFR, HSPA8, UQCRFS1, RBAK, CRTC1, FZD3, ATG9A, TRIM24, FGFR1, ARHGAP5, SRCIN1

Column: mmc5.xlsx-TotalGO-Unnamed_587
Caption: Multimedia component 5
Genes (103): ZNFX1, BCL6, FHIT, CDK8, PRKAR1A, TGIF1, HOMEZ, STAT5A, SATB2, SOX5, BASP1, ETV1, HUWE1, PTPRF, PCNA, NR4A2, MAGEA2, BMF, DLL1, MAFB, JMY, ZNF217, PAX3, NTF3, NR2E1, SFPQ, KLF4, HMGA2, RARB, GNAI2, CARD11, NCOA1, MUC1, CCN2, HNF4A, TACC3, RASSF5, ONECUT2, NKX3-1, YES1, MAP2K3, ESRRA, FMR1, KCMF1, IRF7, ADAM9, IRF2, BBC3, MBNL3, HOXB3, RBFOX2, LATS2, BRCA2, SUZ12, INPP5F, FGA, STK4, GLI3, SHC1, PRKCZ, IL13RA1, ZEB2, MAP4K4, KDM2A, CDC14A, REPIN1, PAK4, ERCC2, CKAP5, ERGIC3, SETD2, SMAD5, MTDH, TP73, CCL20, SREBF1, SPP1, PIAS3, MECP2, PIK3CG, ITGB1, TCF12, CHRM1, NABP1, IRF4, ACTB, CISH, CHD4, FASLG, STMN1, NUMB, RAD51, AURKB, TAP1, POSTN, CEMIP2, PDGFB, LGALS9, CXCR4, DDR1, CHEK1, NR1H4, ANXA1

Column: mmc5.xlsx-TotalGO-Unnamed_588
Caption: Multimedia component 5
Genes (99): IMPDH1, SNAI3, DNMT1, POLD1, PPARA, RGS5, SMARCA4, POLR1H, LGR4, CCRL2, SH3GL2, REPIN1, FOXC1, SPRY2, CREB5, ERN1, ATG7, SFRP4, LZTS1, TRAF3, TET3, ITGA6, ZFP36, MTPN, LRRFIP1, BRCA2, FHIT, CXCR2, INSIG1, SNCA, FAF1, RAD50, PTPN1, HOMEZ, GPC5, TFRC, IL34, ATR, JARID2, MAOA, MTOR, TRIM71, LEFTY2, TFEB, CREG1, MICA, AKT1, MAPK8, NDRG2, IRF5, POU2F1, GPM6B, HERC4, SKI, CEP83, BMPR1B, EMSY, SH3PXD2A, SATB1, MAGEA2, ABL2, TNFRSF11A, ACVR1B, NFKBIB, YOD1, PDCD10, SETD2, JMY, NLK, PTTG1, RAD51, XRCC5, HIF1A, TBCA, PTCH1, NCOA1, RAB23, HNRNPD, FGFR2, ESR1, ITGB1, NSD3, ANGPTL2, PAX6, IFIT2, RNF183, DEK, PTPRD, ALPK2, AR, YES1, TAGLN2, NPNT, CCN5, SND1, ATG5, CXCL8, RXRA, SRSF11

Column: mmc5.xlsx-TotalGO-Unnamed_589
Caption: Multimedia component 5
Genes (100): ABCA1, IL6, RNF123, TGFBR2, FZD5, ILF2, TRAF6, IFNB1, CREB1, BRMS1, ITGA6, SOCS6, NFIB, CRTC1, CDK1, SFPQ, PIK3R1, DAB2, LDOC1, CCL5, PRKCZ, PAK2, CDKN1A, JAK2, SOX6, TRIM71, RET, MXI1, IRF7, ZNF493, FHIT, CREB5, FXN, PPARA, CREBZF, TNKS2, PPM1D, GADD45A, DET1, IL10, PRDM1, TXNIP, CAPN6, PURA, CXCR4, TICAM2, HMGA1, ESR2, KLF6, MCM8, NAA10, NRF1, POR, OSTF1, RERE, WEE1, HMGB1, TRAPPC2, JPH2, PTHLH, UQCRFS1, INPP5D, PCK1, AKT1, ANP32A, SLITRK1, ALK, BGLAP, PTEN, JAK3, SOX5, HELLS, PAK4, ITGB3, NET1, HRAS, TET2, GRM7, BMPR1B, STMN1, PBX3, TRPS1, ETS2, BNIP3L, RORC, DUSP10, TAX1BP1, GNAI2, CALCR, NPAS3, WNK1, BRPF3, COPS5, PIAS3, FAF1, ZNFX1, GATA3, ILF3, AKT2, TCF21

Column: mmc5.xlsx-TotalGO-Unnamed_590
Caption: Multimedia component 5
Genes (99): CCNE2, DNMT3B, ANO1, ADAMTS9, PPM1K, NRF1, GRM7, FLI1, IL6, VAMP2, FZD3, HAS2, NABP1, EDN1, DHFR, SMURF1, PBX1, IGF2, TRIM32, IRF4, MYCBP, G3BP2, COL5A1, MYLK, ITGB3, TGFB2, CD276, MAP3K5, BCL10, SPRY2, ITGA6, CIT, COPS5, MAP2K3, MAF, CCDC88A, LDLR, NPNT, PAX6, SP7, ERCC2, RBFOX2, PAX3, SOCS4, SMN1, GPC3, TNFRSF11A, RASSF5, TAX1BP1, CCL7, ESRRA, EFNA3, ALK, PRKDC, BMP7, MAP2K7, CCND3, SH3GL2, CREB1, CCN2, SFRP4, AMOT, PHF14, CDKN2A, BAP1, VLDLR, DOCK4, E2F1, CCR6, NR0B1, MEF2C, PICALM, IRF5, CHRM1, LCOR, RAD23B, QKI, EIF3A, HNF4G, FAS, SMAD5, HNRNPD, PIM1, PIK3CD, TNF, FGFR1, RAC1, RAB27A, TOB2, RHOA, TGFBR1, SMAD4, MET, ZFP36, CASR, CYP19A1, TFAM, RAB23, SMAD3

Column: mmc5.xlsx-TotalGO-Unnamed_591
Caption: Multimedia component 5
Genes (103): DTL, ACTB, KLF11, BECN1, NRP2, CCN1, HDAC2, TFRC, LDLR, PEA15, SPRED2, SCO2, PCNA, MAP3K7, MAMDC2, ACSL1, CYLD, XRCC5, PHF14, BCL2, DKK3, RASSF2, ANXA2, IRF2, PRKAA1, NF1, IGF2BP2, ESR1, CPEB1, TBC1D14, SOX6, THRB, BCAR1, CHEK1, PTPN11, NR3C2, BRCA1, PSIP1, CDKN2A, SHANK2, BCL2L11, GLI3, FSCN1, FOXO3, ZFP42, TBC1D9, ZNF652, SMN1, RAD23B, TRAK1, BMP2, PPM1A, TRAF3, NFYC, HMGB1, HDAC9, GRM4, ERCC2, CCL5, EZH2, CREB5, UBE2I, PTEN, FHIT, PAX6, ACVR1B, TREM2, PPP1CC, ANP32A, ADAR, XPA, HNRNPA3, SMARCA4, AKT2, CYP2U1, BCL11A, SATB2, CDX2, CYP19A1, PER1, POLD1, NCOA3, RAB11FIP2, WT1, TCL1A, PTP4A1, HIF3A, BRD7, NFIA, TP53INP1, DAB2, CXCL8, SPHK1, CSNK1A1, PIK3CG, YES1, ETV1, HDAC1, BDNF, LGALS9, H2AX, MED13, TAX1BP1

Column: mmc5.xlsx-TotalGO-Unnamed_592
Caption: Multimedia component 5
Genes (103): FOXO3, HSPA8, TPM1, ARIH2, FOXO1, HOMEZ, ING4, ONECUT2, SGPL1, ILK, ARID1A, DNMT1, GSTP1, PRKAA1, BMPR1A, PIK3CD, DICER1, ARHGEF2, BRCA1, TMEM64, RAB23, PRKDC, RCAN1, NR3C2, DMTF1, SRC, TSPYL2, ERN1, RAD23B, RHOA, PBX1, CYP19A1, IMPA1, CDKN2A, ESR1, PTTG1, PKIA, PICALM, TCF4, CRKL, RET, IL6R, FOXG1, TCF12, COL4A2, RAB1A, PAX3, PPM1D, KDM3A, SULT1A1, NF1, NKX3-1, DVL1, FGFR1, E2F1, ZEB2, ETS2, NCOA1, RAB11FIP1, HNRNPA1, SIVA1, SLC16A1, SMAD1, AURKB, LDHA, XIAP, MDM4, JMY, ILF3, RAD51, RPTOR, IL10, ATF3, ACTR2, DAPK3, FOXC1, ZNF513, ALDH5A1, ETS1, SLC7A6, DKK3, NTN4, ZNF493, HDGF, SYCP1, COL10A1, INPP5J, GATA3, PRKACB, TSPAN1, BRMS1, TNFRSF11A, LCORL, E2F2, LRRFIP1, ZNF28, FGFR2, KLHL5, STIM1, NR1H3, SREBF1, ANAPC16, JAK3

Column: mmc5.xlsx-TotalGO-Unnamed_593
Caption: Multimedia component 5
Genes (100): HNF4G, ATG12, PADI2, TSEN15, E2F6, VIM, PRKAR1A, KDM3A, RPS7, FLI1, UGT2B15, EPHA2, ROS1, VGLL4, CPEB1, SETD2, POLD1, SNAI2, NAA10, NPAS3, NR3C2, SP1, AKT2, IRF2, PRKCD, NABP1, BRPF3, NSD3, WWC1, SPHK1, RAB12, HELLS, CASP8, HAS2, MAPK9, CSF1, LIN28B, TET1, E2F5, ZNF611, PRDX6, MBNL3, FAF1, FOXC1, ZNRF3, CALCR, ETS1, UBA7, XRCC5, SERPINB5, NRAS, SNCG, COPS8, TNFSF11, TFAP2A, EFNA3, CDK3, NFYC, FAS, IGF2, BRCA1, TP73, CRKL, RXRA, ENG, TRIM71, TXNIP, SHC1, PTBP3, EDN1, HDAC9, PHLPP2, TOPORS, TAB3, GRB10, ANXA2, HIF3A, PAK4, ADAM9, YAP1, NF1, MAPK8, CLU, DDIT4, BACE1, ILK, NFIB, CLTC, MMP9, PBX1, UBE2C, TNIP2, MT-CO2, JUN, CREB1, PPARA, ACVR1B, KDM5B, CDKN1C, NPNT

Column: mmc5.xlsx-TotalGO-Unnamed_594
Caption: Multimedia component 5
Genes (103): GLI3, NF1, CEMIP, ETV1, DYRK1A, AURKB, TGM2, GPC3, PAX3, IRF9, HIPK1, BRCA2, SETD2, VEGFA, PAK2, CDK8, E2F5, NTRK3, ANAPC1, RNF183, MEF2A, SREBF1, PRKAA1, HMGA2, G3BP2, TACSTD2, ACTG1, IL10, UBR5, OTUD7B, DYRK2, APAF1, TIA1, KLF6, NR5A2, DMD, SNAI2, CREB5, KLF11, PCDH9, PLXNB1, RND3, SOCS1, TGIF2, SP7, PTK2, SOX6, BDNF, SMARCA4, IRF4, SH2B1, PBRM1, ZNRF3, LOXL2, ZFP36, FYRD1, IGF2, ALK, RAB13, SKI, RAC1, NR0B1, AGO1, ABL1, NFIB, NPNT, CLTC, CASP8, RASSF2, PDE4B, NFIA, TDG, HDAC9, DKK3, STOML2, TYMS, FGFR1, SOX5, UHRF1, KSR1, THSD7A, BMPR1A, COPS8, CARD11, EIF4G1, IL6, TRAF6, ADAR, CTNNB1, LAMP1, FUT8, P4HB, PAX6, ETS1, ANP32A, PRKAR1A, THRB, TPM1, NPTX1, GCFC2, ONECUT2, TET3, EIF4E

Column: mmc5.xlsx-TotalGO-Unnamed_595
Caption: Multimedia component 5
Genes (97): RPTOR, MEF2A, SLC33A1, SLIT3, IL6R, CARD11, ZFP36, CDKN2A, HRAS, ZBTB4, MAGI2, ESR1, VEZT, NSD3, RAD52, XRCC5, TSPAN14, RBAK, AGO4, CAV1, PCNA, PRKD1, LZTS1, CARHSP1, ILF2, ARNT, VIM, EPHA2, IFNB1, CYLD, NEO1, ERBB4, PTPRD, ILK, RECK, MSC, IRF4, NUMB, STAT1, FOXO3, YAP1, PRKAR1A, CD40, SYK, VAMP2, TGIF1, TFRC, KDM4A, HNF4G, POR, SMARCD1, FGFR2, RYR3, TAB2, DNAJB11, SRGAP2, PTK2B, SIAH1, PRKCZ, ATG7, TGFBI, SATB1, LDHB, HOXD8, BNIP3, RUNX2, NR4A2, SIRT7, TFAM, ITGA6, ILF3, PDLIM7, TBXA2R, DKK1, MYD88, UPF2, CTNND1, TOMM20, MAGEA3, COPS5, CD44, BRD7, RXRA, SMAD1, HIF1A, MYC, CCNE2, LOXL2, NTRK3, BID, NEDD9, TET3, LRIF1, MTPN, JUN, HLA-G, IDH1

Column: mmc5.xlsx-TotalGO-Unnamed_596
Caption: Multimedia component 5
Genes (97): SOD2, QKI, ZNF217, BRCA1, NTF3, ADAM12, SPRED2, ACSL1, PODXL, AIFM3, BNIP3L, SNAI3, GLUL, PDCD10, LLGL1, MAP3K12, ZNF493, EGLN1, RNF2, TACSTD2, CRKL, PSMG1, RAD23B, RBBP8, NCAM1, YBX1, ING4, UBE2N, FOXO1, TDG, FGFR2, DMTF1, ATG7, NRF1, CASP8, CCL7, PDGFA, MYLIP, CCL5, THRB, BCAR1, COL4A1, SEMA4D, FOXM1, DAPK1, NCKAP1, MAPK9, ARNT, PTK2B, ROS1, YES1, MYBL1, PAK2, MMP9, SPP1, HMGA1, INSIG1, FAF1, TRIM32, FANCA, CCNF, PRKG1, JAK2, IRF7, AKT1, PLAUR, RFX6, TRAPPC2, CASR, MYC, ETS2, PIM1, MRPS27, SH3PXD2A, FCGR2B, IL10, DDIT4, PER1, ITGA6, KLF6, VGLL4, MAGEA3, ZEB1, INPP5D, NOVA1, TMEM64, CREB1, FKBP1B, TTK, PRKCD, MICA, BMPR1B, TRAF7, PSMD9, MTA1, STAT5A, LGR4

Column: mmc5.xlsx-TotalGO-Unnamed_597
Caption: Multimedia component 5
Genes (97): COXFA4, TLR7, SUZ12, ABL1, JAK3, FCGR2B, CHD4, ALDH5A1, SRC, RUNX3, ZEB2, NR1H3, ATG12, NR1H4, INPP5F, HDAC2, TCEAL1, GRM4, TNFAIP3, HTR1B, ERCC2, NR3C2, S100A8, IRS2, TFAM, TFAP2A, TBK1, FGFR1, VAMP2, MAP3K1, PRKCZ, TOPORS, RBFOX2, ETV1, VLDLR, SNAI2, BSG, PTHLH, IRF2, MMP14, FGF8, CYBB, HOXB3, IL34, EIF4G1, SMARCA4, RNF43, PTP4A3, ILK, CDX2, GCSAM, IRF7, PRKCD, CHEK1, BNIP3, RNASEL, DDR1, RUNX2, ARIH2, ITCH, SNX6, CAMK2G, PAX6, RHOA, CIT, CDK1, MYO10, SLC11A2, COPS8, TWF1, MED13, PBX1, GNA13, SPDEF, UBE2A, PDGFA, RNF123, PKP4, HDAC9, GATA3, PIAS3, SND1, NPEPL1, RAD52, KDM3A, STAT1, TRADD, GATM, EYA1, CREB1, DUSP10, DEK, NPTX1, CRTC1, DNAJB11, VEGFC, CCL20

Column: mmc5.xlsx-TotalGO-Unnamed_598
Caption: Multimedia component 5
Genes (98): PBRM1, PRMT5, RASSF1, FSCN1, MTPN, TFEB, NR4A3, ING4, PDHA1, ILK, BAG1, DNMT3B, IRAK1, CYC1, IGF2, JARID2, SOCS6, LIN28A, SLC2A1, PTK2B, S100A9, BMP2, DNM1L, MPL, SLC16A1, SMAD5, PSAP, ESR1, SERPINB9, TNFRSF11A, RASAL2, RAB14, NR2E1, CPEB1, ONECUT2, TCF12, EPHA5, E2F2, LGALS9, MYADM, IGF2BP2, ADAMTS6, SND1, MTOR, MEF2A, SATB2, ZBTB4, FZD6, TICAM2, CHEK1, TGFB2, CD44, RPS6KA4, MECP2, POLD1, ARHGAP19, LRRFIP1, FUT8, CXCR6, INPP4B, ABL2, UBE2C, GDNF, EDN1, CSNK1A1, ING5, RAC1, CLU, SET, TNKS2, PDGFB, DOCK4, BACH1, MED13, PER1, PHLPP2, NUMB, SPIN1, ZNF217, ZEB1, WDR37, JAK1, CAMK2D, FMOD, HSPA8, SEMA4D, RARB, BDNF, HNRNPA3, ACSL1, ROCK1, MAP2K3, CYBB, SETD2, NCAM1, RBAK, COMMD1, HELLS

Column: mmc5.xlsx-TotalGO-Unnamed_599
Caption: Multimedia component 5
Genes (97): IRF7, BTRC, FASLG, WWP1, RUNX3, UPF2, RASSF2, NR2E1, TGFBR2, FOXO4, STOML2, HOXB3, TTF1, ANK2, ERN1, WNK1, SMAD1, TNF, ACSL1, RET, IMPA1, PTK2B, IL34, SMARCA4, NPNT, INPP5F, TCF12, LCORL, EIF4G1, CARD11, TGIF2, SDC4, SMAD5, TRAPPC2, RCAN1, DVL1, CENPF, CCL20, ERCC2, ADAM9, MMP1, SOCS6, NEFL, ESR1, SMARCD1, DCUN1D2, MAP2K7, NF1, EGLN1, SRGAP2, EIF4E, PSIP1, SOCS2, TNFSF13B, ATG7, ALDH5A1, HOXA1, NRF1, CASP8AP2, FZD5, FGFR2, SHC1, PTCH1, PBX1, AKT2, PLXNB1, TET2, AKT1, CAPN6, GLUL, DMAC2L, KDM2A, ETS1, BAP1, BRD7, MYO10, SHANK2, ING4, NUMB, BMP2, PTEN, CXCR4, SNAI2, YBX1, TRAK1, MALT1, MACC1, BRCA2, MCL1, TRPS1, NTRK3, UBE2A, TYMS, POLR1H, ACSL4, IMPDH1, RAD51

Column: mmc5.xlsx-TotalGO-Unnamed_600
Caption: Multimedia component 5
Genes (97): TNFAIP3, SFPQ, CSNK1A1, TRIM71, UBE2I, PAX3, SDC4, EPHA2, ATG16L1, DLL1, EMSY, PDGFA, FOXN3, SERPINB5, ARIH2, DVL1, ACVR1B, AGPAT2, NPNT, HMGB1, CARD11, WWC1, ITGA6, SOX5, BTK, MXI1, CDC42, STMN1, MET, GDF5, SMURF1, DMTF1, RXRA, DKK1, DAPK3, CDKN2A, FGFR3, GREM1, INPP5D, ARNT, PTPN14, BNIP3L, TFEB, BRMS1, SIVA1, IRF9, MYLIP, NABP1, ITGB3, MTOR, MTSS1, BASP1, HDAC6, IGF2, MAP3K5, AMOT, MCL1, PRKAR1A, BCL2, BMP7, DR1, MASTL, PTK2B, CLU, FOXO1, TIA1, ATG12, TXNIP, CDC7, SPP1, NAV3, CCNG2, ECM1, PURA, MAP2K7, TAB3, AKT1, CCN1, STK4, NEDD4L, PIK3R1, REPIN1, MMP14, SDC1, SLC2A1, HDAC9, NKX3-1, CLOCK, MATR3, SMAD1, SMAD4, POLD1, PICALM, IFNGR1, CPEB1, BCL2L11, MYCBP

Column: mmc5.xlsx-TotalGO-Unnamed_601
Caption: Multimedia component 5
Genes (98): E2F1, SP1, AGTR1, NEDD4L, ID1, FHIT, STAT1, UBE2C, HOXA9, ZNF652, TLR4, SERPINB9, PTPRD, PPP1CC, LEFTY2, BMPR2, TNFRSF11A, IRF2, ST3GAL1, CXCR2, OLR1, SP7, CDK1, PICALM, NCOR2, PCGF2, ALK, MED13, ERN1, MAP2K7, POSTN, DHFR, IRF7, ATG5, XRCC5, AKT2, COMMD1, IGF2, NCOA3, SREBF1, HOXD8, RAB23, COL5A1, MRPS27, UBR5, KPNA4, BCL2, FCGR2B, PLAU, TAF9B, CYLD, CD44, KLF6, STIM1, SFRP4, CREB1, FZD5, PIK3CG, INPP4B, FYRD1, VEGFA, FOXC1, PBX1, CASP8, PAX6, DAPK3, CHUK, CREBZF, FOXP1, SGPP2, LOXL2, TAB3, ECM1, TGFBR2, RBAK, SMAD3, PDGFC, FGFR1, PROX1, ZFP42, IRF5, BMF, NR4A3, SMC1A, LDLR, TDG, ZNF254, ITGB3, CCN5, NR0B1, PRKCD, HDAC9, RHOA, POU2F1, TOB2, CCNF, ZNF248, GSTP1

Column: mmc5.xlsx-TotalGO-Unnamed_602
Caption: Multimedia component 5
Genes (101): DPYSL2, CYP2U1, CCNE2, ZNF513, WT1, CDKN2A, SOCS4, XRCC5, IRF2, RAD52, DUSP10, MAPK9, NAA10, PRDM1, FOXP3, ADAM9, SMURF1, PKN2, FLI1, TNF, CCN2, STIM1, KLHL5, IFT88, NFYC, ATG5, TRAF3, WASF3, MARCKS, LDLR, UBE2N, PRKG1, MYCBP, FGFR2, CPEB3, ITIH5, TBC1D8B, LGALS9, NPEPL1, ATG4B, DDR1, CARD11, STK4, DTL, UHRF1, PCK1, IL10, NPNT, JPH2, SMN1, GSTP1, POMC, MYB, ROBO1, STOML2, SH3PXD2A, ZEB1, FYRD1, CYLD, YAP1, OTUB1, LOXL2, ZNF493, WWC1, IFNB1, MAP3K5, ARHGEF2, PTEN, PTTG1, NAIP, MTPN, NR0B1, KLF4, TRAPPC2, SOCS1, DMAC2L, FGFRL1, PCNA, ANP32A, FZD6, PBRM1, MUC1, HRAS, TNFSF11, SCO2, BMPR1B, GLI3, XRCC2, MAP4K4, TSPAN1, HNRNPA1, JAK2, NFIB, RYR3, NET1, ILF3, GNA13, ANXA2, NAV3, TYMS, CHD4

Column: mmc5.xlsx-TotalGO-Unnamed_603
Caption: Multimedia component 5
Genes (99): VGLL4, ACTB, UBA7, ANP32A, POR, IDH1, GRB10, APOA5, TRAPPC2, BRAP, SIRT7, FOXO4, MRPL18, TFEB, MYLIP, NEFL, PSIP1, ZNF28, SLC7A6, AR, ATR, TNFSF11, HNRNPK, ARNT, DNAJA4, EIF3A, CDKN2A, CCN5, RAB11FIP1, ARFIP1, ABL2, ANO1, ZEB2, GREM1, FGFR1, IRF4, LGR4, DEK, MED13, ZNFX1, CCND3, PRKAA1, PIK3CG, BACE1, CACNB2, ABCB1, RASSF1, BCL10, MYC, DNMT1, MAP3K14, NRF1, ETS1, SOX2, LDHA, RELA, IL10, SDCBP2, PTK2B, DRD1, SMAD1, SHC1, PIK3R1, RHOA, LGALS9, RBFOX2, TP53BP2, MYBL1, CLTC, NPAS3, FAM91A1, TRIM32, H2AX, UBR5, INPP5F, HELLS, PRDM1, CCNG2, GSTP1, GATA3, ABL1, TGFB2, TERT, ZFPM2, SH3GL2, GOLT1A, ATG12, AMOT, BRCA1, DEDD, FANCA, MT-CO2, SSX2IP, GPS1, SUZ12, ARHGEF2, TRPS1, CCL20, MAP2K7

Column: mmc5.xlsx-TotalGO-Unnamed_604
Caption: Multimedia component 5
Genes (95): ST3GAL1, CENPF, PKP4, RAN, DDR1, IRF7, TLR7, CRKL, PRDX6, EDN1, CCRL2, GCFC2, PSMG1, BMPR1A, PRKAR1A, TRPS1, CDK1, CDKN2A, OXTR, EXOSC2, STK40, E2F5, LPL, GRB10, EIF4G1, RASSF2, UHRF1, PEA15, MDM4, BCL2, CD276, LIMK1, FLOT1, MT-CO2, CASR, ETV1, BCAR1, NABP1, DICER1, MYD88, RAC1, MTOR, WWP1, ZNF254, RAB18, JMY, PTP4A1, TCF7, FUT4, SATB2, JPH2, HOXD8, GPNMB, TGFBR2, ESR2, NLK, DMD, CALCR, GPC3, HSPG2, HDAC9, SRGAP2, CCNE2, PHLPP2, VIM, VEGFC, BDNF, DYRK1A, PTPN9, GDF5, DNMT1, PTK2B, GPM6B, CIT, ANK2, LAMP1, ADRB1, ADAM9, CROT, MECP2, FOXC1, MYADM, SMAD1, BRCA1, RAB11FIP2, MAP2K7, MAP3K14, RELA, IRF2, HDAC2, CLOCK, BMP7, CDX2, SELE, FGFR1

Column: mmc5.xlsx-TotalGO-Unnamed_605
Caption: Multimedia component 5
Genes (98): DYRK2, ZNF611, RET, ILF3, NR1H4, KMT5A, CHD4, KSR1, CALCR, FZD5, MECP2, CD40, ITCH, PAK4, TCF4, SMARCA4, IRF7, GRM7, CLTC, VLDLR, ROBO1, KDM4A, DYRK1A, GRB2, BCL2, EZH2, HSPA8, TAGLN2, ESR1, SOCS6, CCR6, VEGFA, MYO1D, ERN1, TMEM64, ENG, IFI27, DRD1, ABL2, CCNE2, SOX5, SLC2A1, PTPN9, SHC1, COPS8, BCL6, CAPN6, ALOX5, ZNF248, MAP3K5, CNR1, MRGPRF, TFEB, TLE4, UBE2N, NFIB, FOXO1, UPF2, SFPQ, CCND3, MAPK8, JAK3, COL5A2, RAB12, MRPS27, MYADM, PRKD1, CEMIP, NEDD9, BMP7, BID, DMD, FAF1, SLC33A1, TRIM24, PRKACB, BRD7, MYC, HDAC2, ANG, ACTG1, PTPN14, SERPINB9, PTBP3, PIK3R1, GDNF, TBK1, CASR, IGFBP3, TFRC, BRCA1, OLR1, ILF2, KDM5B, TSPAN14, ERCC2, ONECUT2, SOD2

Column: mmc5.xlsx-TotalGO-Unnamed_606
Caption: Multimedia component 5
Genes (97): MYCBP, TREM2, PTBP3, DMTF1, TDG, MYBL1, QKI, TCF4, DPYSL2, MAP3K9, IKBKB, ERCC2, TGFBR1, IRF4, AIFM3, NCAM1, VSNL1, KSR1, SRGAP2, PDGFB, ATF4, AGO1, ABL2, BMAL1, G3BP2, MTA1, YAP1, SH3GL2, KDM2A, GSTP1, MET, BAG1, HELLS, IGF2, HOXB3, RXRA, ONECUT2, ANXA1, HUWE1, ARHGAP5, TAX1BP1, NR1H4, LRRFIP1, ERBB4, PROX1, PIK3CG, MMP9, BMPR1B, ULK1, CTNND1, ITCH, TRPS1, BRMS1, ZFP36, HMGA2, CDK8, COPS5, TIA1, SYCP1, EIF4G1, TFAP2A, PIK3R1, EFEMP2, SYNCRIP, YBX1, CYP8B1, ARID1A, NKX3-1, IRF5, FURIN, ETS2, BRD7, ETS1, MAP2K7, ARIH2, ST3GAL1, SMARCA4, GADD45A, TNF, SMURF1, CD44, SUZ12, SOCS2, TGFBR2, PBX1, PDE4B, MEF2A, NR5A2, FAS, FGFR2, ESR1, TP53INP1, HDGF, PDGFC, RASSF1, DAXX, GLI3

Column: mmc5.xlsx-TotalGO-Unnamed_607
Caption: Multimedia component 5
Genes (98): BNIP3L, CCN1, FBXO11, POLD1, TFRC, HIF1A, HIPK1, FGFR1, BMPR2, FOXM1, SLIT3, TNFAIP3, PRKAR1A, FOSL1, NLN, LCOR, BCL2, POLR1H, REPIN1, MYLK, PBX1, MAOA, BECN1, CTNND1, XRCC2, FOXJ3, ACTB, BRAP, TAB2, AGO4, UBE2C, CTNNBIP1, DTL, SOCS2, MAP3K5, JAK2, PIAS3, DEFB4B, EFNA3, EMSY, NR1H3, BTK, BSG, YWHAZ, ZEB2, IFITM5, SNX6, DNM1L, ZNF652, TERT, SGPL1, KLF6, HOXB3, DYRK1A, ZNF248, ANK2, FGG, PBX2, MYBL1, TNFSF11, BRMS1, PDLIM5, MYD88, ATG7, TM6SF1, YES1, ZFP42, POSTN, DHFR, IRF4, PRKCD, NAIP, SFRP4, SOX6, MAP3K1, RAD23B, HDAC2, MYC, ATG16L1, NLK, AKT2, BRD7, ABCC1, RXRA, NFATC2IP, ATF3, HSPA8, ABL1, TRAF7, WWC1, MED13, UBE2I, CSNK1A1, EIF4G1, TNIP2, TTK, TNF, JMY

Column: mmc5.xlsx-TotalGO-Unnamed_608
Caption: Multimedia component 5
Genes (98): TPM1, MAP3K1, DMTF1, GLI3, SPRY1, HOMEZ, RFX6, ZNF513, FOXE1, PCBP2, PLS1, DHFR, EYA1, IL10, CAMK2G, LIN28B, BBC3, MUC1, ERN1, KLF4, KMT5A, MDM4, NRP2, PDGFC, FKBP1B, GNAI3, RAB1B, MEF2C, NFIA, ARHGEF2, TGM2, FGFRL1, FAF1, KDM2A, FHIT, CTNND1, MAP2K7, PKIA, SERPINB5, MXI1, TCEAL1, TGFBI, PDCD10, SLC11A2, CYC1, REPIN1, CDX2, CREBZF, SH2B1, VEGFC, LPL, TNK2, KLF6, CDKN1A, WWP1, RPS6KA4, RNF43, TLR7, CHD9, RNF2, ETS2, TMED7, STOML2, HDAC9, PIK3CD, MAFB, TFAM, PAX3, SREBF1, TWF1, SATB1, PIK3CG, PDGFA, PRPS1, DYRK1A, MT1M, NOVA1, CCN1, TNFAIP3, STIM1, HSF2, ZNFX1, ENG, ROCK1, ITCH, AKT2, DNMT1, E2F2, PBRM1, NFYC, HSPA8, GSK3B, C3orf18, MTPN, HDAC2, UBR5, TBXA2R, SMAD1

Column: mmc5.xlsx-TotalGO-Unnamed_609
Caption: Multimedia component 5
Genes (91): CXCL2, NFAT5, XRCC5, CTNNB1, AR, BMPR1B, MAGEA2, SEL1L, DMD, ACSL1, CAPN6, RAB27A, AKT1, SUFU, PDLIM7, CCNE2, STK11, SIAH1, GREM1, MRGPRF, TTF1, NCOA1, JMY, ESR1, RBBP4, CREB5, PRMT5, HNF4G, SND1, EPHA5, XRCC2, CDC42, PSAP, ADAR, BCL2, LDHB, PRKCD, MSC, NRF1, SMARCD1, ROCK1, PLCXD3, KDM2A, ACTB, TOB2, CASP8, MSLN, CALCR, MAPK9, HLA-G, SYK, GPNMB, CDKN1A, IGFBP3, XIAP, FLI1, BACE1, TOPORS, SET, FYRD1, POLD1, PDLIM5, AGO1, ANP32A, RBBP8, HDAC2, NLN, GSTP1, ZNF28, MYO10, GNAI1, TDG, KSR1, EGLN1, DNMT1, PTPN11, TNFRSF11A, HMGA1, MTAP, CPEB3, TRAF6, RASGRP1, NFYC, SEMA4D, PTP4A3, KDM5B, SPRY1, RNASEL, YBX1, FHIT, PTHLH

Column: mmc5.xlsx-TotalGO-Unnamed_610
Caption: Multimedia component 5
Genes (93): MTPN, SLC6A6, RAB23, JUN, FOSL1, ERBIN, TRIM71, MEN1, IKBKB, INTS6, NR5A2, SOX6, ITGB3, ILF2, SPP1, RAB27A, PBRM1, G3BP2, LLGL1, SHANK2, RAD52, IRAK1, TNFSF11, DKK3, VEGFA, GPS1, EPHA5, E2F5, ZNF28, CDKN2A, HIVEP2, ATG12, CCRL2, RUNX3, MYLIP, HDAC2, GCFC2, SMARCA4, RBFOX2, HOXB3, FKBP1B, NTRK3, TXNIP, RARB, PPP2R2A, NR4A3, NR4A2, NPAS3, ESRRA, PCBP2, MAP3K1, INPP5D, CSNK1A1, DDR1, TCF4, TRIM32, HTR1B, ZNF493, SDC1, ACTR2, MET, H2AX, FOXJ3, CDC42, RCAN1, SMARCD1, WT1, COPS5, SMAD5, STK4, DLL1, ABCA1, FAF1, PICALM, SERPINH1, PIM1, FMOD, MACC1, TRAF6, IFNB1, PAX6, AGO4, MALT1, RHOA, HDAC6, JAK1, EMSY, ELAVL1, IL6R, MAP3K14, UGT2B15, SECISBP2, VLDLR

Column: mmc5.xlsx-TotalGO-Unnamed_611
Caption: Multimedia component 5
Genes (97): HRAS, SATB2, SIRT6, ADAM12, INPP4B, ATG2B, RAD23B, VAV3, PTCH1, SERPINH1, ALK, MACC1, HDAC9, PLXNB1, CD274, HOXA1, IRF2, SMAD1, IKBKB, RAB11FIP1, STAT1, ERGIC3, SPRY1, SOX6, YAP1, IRAK1, CPEB1, TGFBR1, SOX5, CCND3, ISCU, PDE7A, SDC1, SOCS2, ZFP42, TP73, BASP1, E2F6, DYRK1A, CIT, INSIG1, NCKAP1, PGR, CXCL2, POMC, DOCK4, SDC4, SPP1, DICER1, COL4A1, HNF4G, CDC27, RAC1, ABL2, PTK2, BRCA1, RUNX2, TAB2, RASAL2, BID, RAB1B, CDC42, HDAC1, ETS1, PCGF2, ROCK1, TAX1BP1, CROT, BACH1, DNAJA4, CXCR6, FGF8, CREBZF, TET2, CDK1, CDKN2A, SH3GL2, ZNF254, PIM1, LEFTY2, RAD51, NCOA1, KPNA4, RET, QKI, LDLR, E2F5, HSPA8, IFI27, CARHSP1, ANP32A, IER2, PTPRF, BDNF, TNFSF11, NRF1, DNMT1

Column: mmc5.xlsx-TotalGO-Unnamed_612
Caption: Multimedia component 5
Genes (91): BBC3, STK4, GRB2, SELE, FLI1, STIM1, PIK3R1, DUSP10, PTBP3, HOMEZ, DAPK3, PTPRF, SCAI, LASP1, PTTG1, MARF1, ONECUT2, CKAP5, PURA, FASLG, TNF, RAX, ZNF217, CDK8, THRB, TRIM32, TRAF7, CPEB3, BCL2L11, CLTC, UBE2I, SNX6, HMGA2, TRIM71, LOXL2, DICER1, RDX, SOX5, ZEB1, NEO1, BNIP3L, STAT1, L1CAM, STK40, EIF4E, ABL2, ELAVL1, MORC3, SRC, NR3C2, CRTC1, ING5, RUNX3, FOXN3, FURIN, JAK2, CYP7B1, SKI, CHD4, ZNF513, AMD1, IRS2, GRB10, MACC1, FOXO3, PTPRD, YES1, ZNF611, TMEM64, ERBIN, TFRC, HSPA8, CDK3, KSR1, BTRC, CDKN2A, SOX6, CDK1, XPA, CXCR2, PRKAR1A, ARNT, LGALS9, PTGS2, POMC, RASGRP1, SPRED2, SPRY1, DHFR, SHC1, PPP2R5E
